Source: Rummagene, which extracts columns of genes from supplementary tables. Genes are given as human symbols even where the study used another organism, and not in the table's order.

Genes (10): BTG2, C2orf69, DNAAF4, EEF2K, FASTK, MACROD1, NCBP2, NSA2, UBE2L3, ZNF30
Column: v1.xml-Table_4-Variable

Paper: PMC4672639
